Paper: PMC5015895
Gene lists read by software from the paper's tables and supplementary files (Rummagene). Names were converted to human gene symbols, whatever the organism studied; row order is not kept.

Column: pone.0161370.s029.xlsx-Sheet1-Unnamed_1; pone.0161370.s034.xlsm-CG_SNPs_summary_P_HF-Unnamed_1; pone.0161370.s034.xlsm-CG_SNPs_summary_P_HF-Unnamed_3; pone.0161370.s034.xlsm-CG_SNPs_summary_P_HF-Unnamed_5; pone.0161370.s034.xlsm-CG_SNPs_summary_P_HF-Unnamed_7; and 1 more
Caption: For each breed, a set of 76 QTLs/CGs loci (http://www.animalgenome.org/cgi-bin/QTLdb/index) was comprehensively investigated (**S29 Table**)  Lists of 76 CGs representing full names, UMD3.1 genome locations, chromosomal locations and web links at bovine QTL-DB.(XLSX)  Click here for additional data file
Genes (74): APOA2, ATM, ATP6V1B2, BTG4, CAPN1, CAPN2, CARTPT, CAST, CCSER1, DLK2, DNMT3B, DPP6, FASN, FOXA2, GAD1, GHR, GHRH, GHRHR, GHRL, GHSR, GTF3C5, HGF, HNF4A, IGF1, IGF1R, IGF2, IGF2BP1, IGF2BP2, IGF2BP3, IGF2R, IGFBP1, IGFBP2, IGFBP4, IGFBP5, IGFBP6, IGFBP7, IGFBPL1, IGFL1, IGFLR1, IGFN1, INSIG1, KCNIP4, LEP, LEPR, LHX4, MAP3K5, MC4R, MST1R, MSTN, MYF5, MYF6, NCAPG, NPC1, NPM1, NPY, NTNG1, NUCB2, PKD2, PLAG1, PRDM16, PRLR, PROP1, RALGDS, RFX6, SDC1, SH2B2, SIRT1, SLC44A5, SREBF1, UCP3, VEGFB, WNT10B, XYLT1, ZBED6

Column: pone.0161370.s035.xlsx-Sheet1-Unnamed_1; pone.0161370.s035.xlsx-Sheet1-Unnamed_3; pone.0161370.s035.xlsx-Sheet1-Unnamed_5; pone.0161370.s035.xlsx-Sheet1-Unnamed_7; pone.0161370.s035.xlsx-Sheet1-Unnamed_9; and 1 more
Caption: and between breeds putative SNPs for each breed and developmental ages of young bulls (S33–**S35**)  Summary of identified putative SNPs hits of RNA-seq data on 76 potential candidate genes from bovine QTL-db in Hereford cattle.(XLSX)  Click here for additional data file
Genes (71): APOA2, ATM, ATP6V1B2, BTG4, CAPN1, CAPN2, CARTPT, CAST, CCSER1, DLK2, DNMT3B, DPP6, FASN, FOXA2, GAD1, GHR, GHRH, GHRHR, GHRL, GHSR, GTF3C5, HGF, HNF4A, IGF1, IGF1R, IGF2, IGF2BP1, IGF2BP2, IGF2BP3, IGF2R, IGFBP1, IGFBP2, IGFBP4, IGFBP5, IGFBP6, IGFBP7, IGFBPL1, IGFL1, IGFLR1, IGFN1, INSIG1, KCNIP4, LEP, LEPR, LHX4, MAP3K5, MC4R, MST1R, MSTN, MYF5, MYF6, NCAPG, NPC1, NPY, NTNG1, NUCB2, PKD2, PLAG1, PRDM16, PRLR, PROP1, RALGDS, SDC1, SDC2, SIRT1, SLC44A5, SREBF1, UCP3, VEGFB, XYLT1, ZBED6

Column: pone.0161370.s034.xlsm-CG_SNPs_summary_P_HF-Unnamed_11
Caption: Summary of identified putative SNPs hits of RNA-seq data on 76 potential candidate genes from bovine QTL-db in Polish HF cattle.(XLSM)  Click here for additional data file
Genes (72): APOA2, ATM, ATP6V1B2, BTG4, CAPN1, CAPN2, CARTPT, CAST, CCSER1, DLK2, DNMT3B, DPP6, FASN, FOXA2, GAD1, GHR, GHRH, GHRHR, GHRL, GHSR, GTF3C5, HGF, HNF4A, IGF1, IGF1R, IGF2, IGF2BP1, IGF2BP2, IGF2BP3, IGF2R, IGFBP1, IGFBP2, IGFBP4, IGFBP5, IGFBP6, IGFBP7, IGFBPL1, IGFL1, IGFLR1, IGFN1, INSIG1, KCNIP4, LEP, LEPR, LHX4, MAP3K5, MC4R, MST1R, MSTN, MYF5, MYF6, NPC1, NPM1, NTNG1, NUCB2, PKD2, PLAG1, PRDM16, PRLR, PROP1, RALGDS, RFX6, SDC1, SH2B2, SIRT1, SLC44A5, SREBF1, UCP3, VEGFB, WNT10B, XYLT1, ZBED6

Column: pone.0161370.s031.xlsx-CG_SNPs_P_HF-Unnamed_1
Caption: Identification of putative SNPs hits of RNA-seq data on 76 potential candidate genes from bovine QTL-db in Polish HF cattle.(XLSX)  Click here for additional data file
Genes (56): APOA2, ATM, ATP6V1B2, CAPN1, CAPN2, CARTPT, CAST, CCSER1, DLK2, DNMT3B, DPP6, FASN, GAD1, GHR, GHRHR, GHSR, GTF3C5, HGF, IGF1, IGF1R, IGF2, IGF2BP2, IGF2BP3, IGF2R, IGFBP2, IGFBP4, IGFBP5, IGFBP6, IGFBP7, IGFBPL1, IGFN1, INSIG1, KCNIP4, LEPR, LHX4, MAP3K5, MST1R, MSTN, NCAPG, NPC1, NPY, NTNG1, NUCB2, PKD2, PLAG1, PRDM16, PRLR, PROP1, RALGDS, SDC1, SIRT1, SLC44A5, SREBF1, UCP3, VEGFB, XYLT1

Column: pone.0161370.s031.xlsx-CG_SNPs_P_HF-Unnamed_12
Caption: Identification of putative SNPs hits of RNA-seq data on 76 potential candidate genes from bovine QTL-db in Polish HF cattle.(XLSX)  Click here for additional data file
Genes (54): APOA2, ATM, ATP6V1B2, CAPN1, CAPN2, CARTPT, CAST, CCSER1, DLK2, DNMT3B, DPP6, FASN, GAD1, GHR, GHRHR, GHRL, GHSR, GTF3C5, HGF, IGF1, IGF1R, IGF2, IGF2BP2, IGF2BP3, IGF2R, IGFBP2, IGFBP4, IGFBP5, IGFBP6, IGFBP7, IGFBPL1, IGFLR1, INSIG1, KCNIP4, LEPR, LHX4, MAP3K5, MST1R, NPC1, NTNG1, NUCB2, PKD2, PLAG1, PRDM16, PRLR, PROP1, RALGDS, SDC1, SIRT1, SLC44A5, SREBF1, VEGFB, XYLT1, ZBED6

Column: pone.0161370.s031.xlsx-CG_SNPs_P_HF-Unnamed_23
Caption: Identification of putative SNPs hits of RNA-seq data on 76 potential candidate genes from bovine QTL-db in Polish HF cattle.(XLSX)  Click here for additional data file
Genes (52): APOA2, ATM, ATP6V1B2, BTG4, CAPN1, CAPN2, CARTPT, CAST, CCSER1, DLK2, DPP6, FASN, GAD1, GHR, GHRHR, GHSR, GTF3C5, HGF, IGF1, IGF1R, IGF2, IGF2BP2, IGF2BP3, IGF2R, IGFBP2, IGFBP4, IGFBP5, IGFBP6, IGFBP7, IGFLR1, INSIG1, KCNIP4, LEPR, LHX4, MAP3K5, MST1R, NCAPG, NPC1, NTNG1, NUCB2, PKD2, PRLR, PROP1, RALGDS, SDC1, SIRT1, SLC44A5, SREBF1, UCP3, VEGFB, XYLT1, ZBED6

Column: pone.0161370.s031.xlsx-CG_SNPs_P_HF-Unnamed_34
Caption: Identification of putative SNPs hits of RNA-seq data on 76 potential candidate genes from bovine QTL-db in Polish HF cattle.(XLSX)  Click here for additional data file
Genes (49): ATM, ATP6V1B2, CAPN1, CAPN2, CARTPT, CAST, CCSER1, DLK2, DPP6, FASN, GHR, GHRHR, GHSR, GTF3C5, HGF, IGF1R, IGF2, IGF2BP2, IGF2BP3, IGF2R, IGFBP2, IGFBP4, IGFBP5, IGFBP6, IGFBP7, IGFLR1, INSIG1, KCNIP4, LEPR, LHX4, MAP3K5, MST1R, NCAPG, NPC1, NTNG1, NUCB2, PKD2, PRDM16, PRLR, PROP1, RALGDS, SDC1, SIRT1, SLC44A5, SREBF1, UCP3, VEGFB, XYLT1, ZBED6

Column: pone.0161370.s031.xlsx-CG_SNPs_P_HF-Unnamed_45
Caption: Identification of putative SNPs hits of RNA-seq data on 76 potential candidate genes from bovine QTL-db in Polish HF cattle.(XLSX)  Click here for additional data file
Genes (43): APOA2, ATM, CAPN1, CAPN2, CARTPT, DLK2, DNMT3B, DPP6, FASN, GHR, GHRH, GHRL, GTF3C5, HGF, IGF1, IGF1R, IGF2, IGF2BP2, IGF2BP3, IGFBP2, IGFBP4, IGFBP5, IGFBP6, IGFLR1, INSIG1, LEPR, LHX4, MC4R, MST1R, MYF5, NPC1, NTNG1, NUCB2, PRDM16, PRLR, RALGDS, SDC1, SIRT1, SLC44A5, SREBF1, VEGFB, XYLT1, ZBED6

Column: pone.0161370.s031.xlsx-CG_SNPs_P_HF-Unnamed_56
Caption: Identification of putative SNPs hits of RNA-seq data on 76 potential candidate genes from bovine QTL-db in Polish HF cattle.(XLSX)  Click here for additional data file
Genes (48): APOA2, ATM, ATP6V1B2, CAPN1, CAPN2, CARTPT, CAST, CCSER1, DLK2, DPP6, FASN, GHR, GHRHR, GHSR, GTF3C5, HGF, IGF1, IGF1R, IGF2, IGF2BP2, IGF2BP3, IGFBP2, IGFBP4, IGFBP5, IGFBP6, IGFBP7, IGFBPL1, IGFLR1, IGFN1, INSIG1, KCNIP4, LEPR, LHX4, NPC1, NTNG1, NUCB2, PKD2, PRDM16, PRLR, PROP1, SDC1, SIRT1, SLC44A5, SREBF1, UCP3, VEGFB, XYLT1, ZBED6
